Paper: PMC13710757
Source: Rummagene, which extracts columns of genes from supplementary tables. Genes are given as human symbols even where the study used another organism, and not in the table's order.

Column: v1.xml--Protein_Target
Genes (10): BRDT, BRD2, RUNX2, BRD4, BRD3, MYC, HUWE1, GAPDH, MAGEA11, KRT14
